Paper: PMC11739497
Gene lists read by software from the paper's tables and supplementary files (Rummagene). Names were converted to human gene symbols, whatever the organism studied; row order is not kept.

Column: 41598_2025_85187_MOESM1_ESM.docx-2-Combined_human_HIF-1α_target_list_derived_from_TRANSFAC2_3_TTRUST4_MsigDB1_5_and_TF2DNA6
Genes (192): AARSD1, AATF, ABCA2, ABCB1, ABCB6, ABCC4, ABCF1, ABHD17C, ABI2, ACE, ACE2, ACKR1, ACOXL, ACP6, ACVR1B, ACY3, ADA2, ADAM30, ADAMTS14, ADAP1, ADCY3, ADGRB3, ADIG, ADK, ADM, ADM2, ADNP, ADO, ADPRHL1, ADRA1B, AEN, AGAP1, AGO4, AGPAT1, AGTR1, AIF1, AIFM3, AK3, AK4, AK9, AKAP10, AKR1A1, ALAS2, ALDH1A2, ALDH1A3, ALDOA, ALDOC, ALOX5AP, AMER1, AMPD2, ANKRA2, ANKRD16, ANKRD33B, ANO8, AP1M1, AP1S2, AP3M1, AP5B1, AP5Z1, APEX1, APH1B, AQP12A, AR, ARFRP1, ARHGAP8, ARHGDIG, ARHGEF7, ARK2N, ARL5B, ARMC6, ARNT, ARNT2, ARPC2, ARRDC3, ARX, ASAP3, ASB3, ASB8, ASCL1, ASPDH, ASS1, ASTN2, ASXL1, ATF1, ATG7, ATL1, ATL2, ATP1B3, ATP2C2, ATP5MC2, ATP7A, AXL, B4GALNT2, B4GALNT4, B9D1, BAHD1, BARX2, BAX, BCAR3, BCAT1, BCL11A, BCL11B, BCL2, BCL2L11, BCL6, BECN1, BEND2, BHLHA15, BHLHE40, BHLHE41, BID, BIRC6, BMAL1, BMP2, BMP4, BMP6, BNC2, BNIP2, BNIP3, BRD2, BRI3BP, BRIX1, BRSK2, BSG, BTBD3, BUB3, C10orf53, C17orf58, C2CD4B, C8orf33, CA9, CABIN1, CACNA2D2, CALN1, CALU, CAND1, CAPN1, CARF, CASK, CASKIN1, CAST, CBFA2T3, CBX8, CCBE1, CCDC138, CCDC183, CCDC77, CCDC78, CCDC85B, CCL23, CCND1, CCND2, CCNJ, CCR7, CD302, CD63, CD74, CDC42EP2, CDH1, CDK11A, CDK17, CDKL1, CDKN1A, CDKN2D, CDSN, CELF2, CELSR3, CENPF, CEP104, CEP19, CEP89, CERCAM, CERK, CFAP90, CGREF1, CHAD, CHAMP1, CHFR, CYREN, DIPK2A, FAM174C, LCOR, MAB21L4, MAPDA, NICOL1, SELENOH, SPRING1, TEDC1, TIMM29, UQCC6, VPS35L, ZNG1E

Column: 41598_2025_85187_MOESM1_ESM.docx-2-Combined_human_HIF-1α_target_list_derived_from_TRANSFAC2_3_TTRUST4_MsigDB1_5_and_TF2DNA6_1
Genes (200): ABITRAM, ANTKMT, ATOSB, CCN2, CCNP, CHMP2A, CHMP4B, CHRM2, CHRNA3, CHTF18, CHURC1-FNTB, CIBAR2, CITED2, CKLF-CMTM1, CLIP3, CLSTN3, CLUH, CMTR1, CNNM4, CNPY3, CNTLN, CNTN2, COIL, COL25A1, COMMD3, COMMD3-BMI1, COMMD4, COPZ1, COQ9, COX4I2, CP, CPEB2, CPLX2, CPLX3, CPNE2, CPNE7, CREB3, CREB3L1, CREM, CRMP1, CRY2, CSMD3, CSNK1G1, CSRP3, CST8, CSTF1, CTDP1, CTDSP1, CTHRC1, CXCL12, CXCR4, CYB5R4, CYP26A1, CYP4F22, CYSRT1, DAG1, DAGLA, DAP, DCAF4, DCHS2, DDIT4, DDX4, DEF8, DEFB127, DERL1, DERL3, DHCR7, DHRS13, DHRS7C, DIS3L, DIS3L2, DLL3, DLL4, DMRT1, DMRTC2, DMTN, DNAH10, DNAJB9, DNAJC28, DNAJC5, DNLZ, DNM3, DNMBP, DOC2A, DOT1L, DPH6, DPYSL2, DRAM2, DSCAM, DSCAML1, DST, DTNA, DUSP7, DUSP8, DUSP9, E2F3, ECI2, EDEM1, EDIL3, EDN1, EDNRB, EED, EEIG1, EFCAB12, EFR3B, EGFL6, EGFL7, EGLN1, EGLN3, EGR4, EHBP1, EIF1, EIF2AK3, EIF3K, EIF4E, EIF4E3, EIF4G1, ELOVL1, ELOVL6, ELP2, EMC1, EMC2, EMILIN1, EML1, EN1, ENDOG, ENG, ENGASE, ENO1, ENO4, ENPP6, ENTPD7, EPB41L4B, EPHB3, EPO, EPPIN-WFDC6, EQTN, ERAS, ERCC2, ERF, ERG, ERLEC1, ERLIN1, ERO1A, ESRRA, ETS2, EVA1B, FAF2, FAM110A, FAM13A, FAM13B, FAM151B, FAM156A, FAM162A, FAM162B, FAM181B, FAM184B, FAM216A, FAM47E, FAM53A, FARS2, FASTKD2, FBH1, FBL, FBXL19, FBXL2, FBXO15, FBXO17, FBXO27, FBXO5, FCGBP, FCGRT, FCHSD2, FFAR4, FGF10, FGF11, FGF17, FGF2, FGF6, FGF9, FGFR3, FGR, FHIP1A, FHL2, FHOD1, FIP1L1, FKBP11, FKBP3, FLT1, FMOD, FOSB, FOXK1, FOXO4, FRG1, FSD1, TSLIG3B, TSLIG3C, UTP25, UTP4, ZFTRAF1

Column: 41598_2025_85187_MOESM1_ESM.docx-2-Combined_human_HIF-1α_target_list_derived_from_TRANSFAC2_3_TTRUST4_MsigDB1_5_and_TF2DNA6_2
Genes (194): ADGRF3, FTO, FUOM, FXYD5, FZD7, G0S2, G6PC3, GABRD, GADD45B, GAGE1, GAGE2B, GAGE2C, GAGE2D, GALK2, GALNT2, GAPDH, GBE1, GCA, GCC2, GCK, GCM2, GCSH, GDA, GDNF, GFRA2, GGACT, GHRHR, GID4, GK, GLMN, GLRX5, GLS2, GMCL1, GMFB, GMPPA, GMPPB, GNAI1, GNB2, GOLGA4, GOLT1A, GOLT1B, GPATCH2L, GPM6B, GPS2, GPSM1, GPSM2, GRB10, GRK6, GRK7, GRTP1, GSX2, GTPBP3, GYS1, H2BW1, HAAO, HAGHL, HAMP, HAPLN1, HBEGF, HCN1, HDAC3, HERC1, HERPUD1, HES4, HHIP, HIF1A, HIF3A, HIGD1A, HIRA, HIVEP1, HK1, HK2, HLA-E, HMGA1, HMGN2, HMGXB4, HMOX1, HMOX2, HNRNPA3, HNRNPH3, HNRNPUL1, HOXA1, HOXA2, HOXA5, HOXA7, HOXD1, HPCAL4, HS3ST3B1, HS3ST4, HSBP1, HSPA9, HTATIP2, HTN1, HTR6, HTRA1, HYAL2, HYAL3, IARS1, ICE1, IER2, IFNGR2, IGF1R, IGF2, IGF2BP1, IGF2BP3, IGFBP1, IGFBP2, IGFBP3, IKZF2, IL11RA, IL1RAPL1, IL4R, IL6ST, ING3, ING5, INPPL1, INSM1, IP6K1, IPO13, IQSEC3, IRF2BP1, IRF2BPL, IRF3, IRX2, IRX4, ISLR2, ISM1, ITCH, ITGB2, ITIH1, JADE1, JADE2, JAKMIP3, JMJD6, JPH1, JRKL, KCNE1, KCNE4, KCNG3, KCNH5, KCNJ15, KCTD1, KCTD15, KDELR3, KDM2A, KDM3A, KDM4B, KHK, KIAA0232, KIAA0586, KIF22, KIF26A, KIF3A, KIF9, KLF11, KLF9, KLHDC3, KLHL35, KLK10, KLK3, KLK7, KMT2E, KPNB1, KRABD3, KREMEN1, KRR1, KRTAP10-4, KRTAP12-3, KRTAP9-8, L1CAM, LCOR, LDHA, LEP, LHPP, LHX2, LHX5, LIG1, LILRA3, LIMA1, LINGO1, LLGL1, LLGL2, LMBRD1, LMX1A, LNP1, LOX, LRP2BP, LRP8, LRRC10, P3H2, RUBCNL, SHTN1, SLC60A2, SLC71A1

Column: 41598_2025_85187_MOESM1_ESM.docx-2-Combined_human_HIF-1α_target_list_derived_from_TRANSFAC2_3_TTRUST4_MsigDB1_5_and_TF2DNA6_3
Genes (199): EEF1AKMT1, LRRC36, LRRC57, LRRK2, LRRTM1, LTBP1, LTBP4, LY6H, LY75, LYPD5, MAB21L3, MAFF, MAGED1, MAMDC4, MANBA, MAP1LC3B, MAP3K1, MAP3K13, MAP3K8, MAP4K1, MAP6, MAP7D2, MAPK15, MAPK4, MAPK7, MAPRE2, MARCKS, MARCKSL1, MATK, MAX, MBP, MBTPS2, MC5R, MCM8, ME3, MEA1, MED20, MEF2C, MEGF6, MEIS2, MET, METAP1D, METTL23, MEX3A, MFNG, MGLL, MGME1, MGMT, MGRN1, MICA, MICAL2, MID1IP1, MIF, MIF4GD, MKLN1, MMP2, MOCS3, MORF4L1, MOS, MOV10L1, MPL, MPST, MRAS, MROH1, MROH5, MRPL21, MRPL22, MRPL40, MRPL57, MRPS30, MRPS35, MRTO4, MSL3, MTFR1L, MTFR2, MTHFD1, MTIF3, MTMR3, MTX1, MUC1, MUC2, MUC3A, MXI1, MXRA8, MYBL1, MYCN, MYL6B, MYLK, MYNN, MYO19, MYO5A, NADK2, NAE1, NANS, NAP1L1, NAP1L5, NAPB, NAT10, NAV2, NBAS, NBL1, NCAPH2, NCBP2, NCOR2, NDUFAF6, NDUFS7, NEDD4, NELFCD, NEO1, NEU4, NFIL3, NFKB2, NIPAL1, NLGN3, NOC2L, NOL11, NOL8, NOP56, NOS2, NPAS2, NPHS1, NPL, NPR3, NR1D1, NR2F2, NR3C1, NR4A1, NRBF2, NREP, NRF1, NRG3, NRGN, NRP1, NSMCE3, NSMF, NT5DC2, NT5E, NTMT1, NTN3, NTRK2, NUDT1, NUDT10, NUP98, NXNL2, NXPH1, NXPH4, OAZ2, OCLN, ODC1, OLFM1, OLIG3, ONECUT1, OR2A42, OR2T4, OR2T5, OR2T6, OR6B2, ORAI1, OSBP2, OSBPL10, OSER1, OVOL1, OXGR1, P2RX6, P3H3, P4HA1, P4HA2, PABPC1, PACS1, PAK1IP1, PALS1, PANX1, PARVA, PATZ1, PAXIP1, PCDH19, PDE3A, PDE7A, PDE8A, PDGFB, PDK2, PDK3, PDP1, PDP2, PDXK, PDXP, PER1, PES1, PF4V1, PFKFB3, PFKFB4, PFKL, PFKM, PFN1, PGAP2, RIOX2, SLC33A2, SLC75A1, TLNRD1

Column: 41598_2025_85187_MOESM1_ESM.docx-2-Combined_human_HIF-1α_target_list_derived_from_TRANSFAC2_3_TTRUST4_MsigDB1_5_and_TF2DNA6_4
Genes (199): ARK2C, CAVIN1, CNOT9, PGGT1B, PGK1, PGM3, PHACTR3, PHF12, PHLPP1, PHPT1, PHYHD1, PHYHIPL, PHYKPL, PIGA, PIGP, PIGW, PIK3CA, PIK3IP1, PIK3R1, PIM1, PITHD1, PITPNB, PITPNC1, PITRM1, PITX2, PIWIL1, PKM, PLA2G6, PLAG1, PLAGL1, PLAU, PLCD3, PLCZ1, PLEKHA6, PLEKHG3, PLEKHH1, PLIN5, PLPP5, PMP2, PNLDC1, PNOC, POGLUT1, POLA1, POLR3E, POM121, POMT1, PORCN, PPAN-P2RY11, PPARA, PPCS, PPL, PPM1E, PPP1CB, PPP1R3B, PPP1R3C, PPP2R3B, PPP2R5C, PPRC1, PPT2, PRADC1, PRDM1, PRDM13, PRDM8, PRDX4, PREP, PRIMA1, PRKAA2, PRKAR2A, PRKRIP1, PRMT1, PROC, PROK2, PRR7, PRRC1, PSD, PSMA1, PSMA7, PSMC3IP, PSMD3, PSMD5, PSME3, PSMG3, PTBP1, PTBP3, PTDSS1, PTEN, PTGDR2, PTGES, PTGES3, PTGES3L-AARSD1, PTGIS, PTPN12, PTPRF, PTPRJ, PUF60, PUS7L, PYGB, QRICH1, R3HCC1L, RAB10, RAB21, RAB33A, RAB40AL, RAB40C, RAB43, RAB6A, RABEPK, RAC1, RAMP2, RAPGEF5, RAPGEFL1, RARB, RASA2, RASA4, RASA4B, RASGEF1A, RASGEF1B, RBBP7, RBBP9, RBFOX1, RBM38, RBM47, RBM7, RBMY1F, RCC2, RCN1, RCOR2, RECK, RECQL, REEP1, RELL2, RELT, REV1, REXO4, RFX4, RFX5, RGS16, RGS3, RHOT1, RHOXF2, RIMKLA, RIMS4, RMND1, RNF111, RNF180, RNF220, RNF5, ROR2, RORA, RP2, RPGRIP1L, RPIA, RPL22, RPL34, RPLP1, RPP25, RPS21, RREB1, RSPO4, RSRC1, RTN4R, RTN4RL2, RUNDC1, RUNX1T1, RUSC1, RUVBL2, RWDD2A, RWDD4, RXRB, S100A16, S1PR2, SAA2-SAA4, SAE1, SAMD1, SAMD11, SARDH, SART1, SC5D, SCAMP2, SCAP, SCD, SCPEP1, SCYL1, SDC1, SDHB, SDK2, SEC22C, SEC31A, SECISBP2, SEH1L, SELENOF, SELENOT, SEMA3E, SEMA4B, SEMA5A, SEPTIN10, SERPINE1, SERPINH1, SETD2

Column: 41598_2025_85187_MOESM1_ESM.docx-2-Combined_human_HIF-1α_target_list_derived_from_TRANSFAC2_3_TTRUST4_MsigDB1_5_and_TF2DNA6_5
Genes (198): MACO1, PRELID3A, SEZ6L2, SF1, SFT2D3, SFXN4, SGK1, SH3BGR, SH3YL1, SHCBP1, SHE, SHISA6, SHROOM4, SIK1, SIRT1, SLC12A4, SLC12A5, SLC12A7, SLC16A13, SLC16A3, SLC22A13, SLC22A23, SLC25A12, SLC25A36, SLC25A39, SLC25A43, SLC25A46, SLC29A1, SLC2A1, SLC2A10, SLC2A3, SLC35E1, SLC35E3, SLC36A1, SLC36A3, SLC37A4, SLC39A7, SLC43A1, SLC43A3, SLC4A11, SLC51B, SLC5A11, SLC5A3, SLC6A1, SLC6A12, SLC6A2, SLC6A7, SLC7A9, SLC8A3, SLC9A5, SLCO1A2, SLCO5A1, SLCO6A1, SLIT1, SLITRK4, SLITRK5, SLK, SLTM, SMAD3, SMAD9, SMC1B, SMIM11, SMIM22, SMPDL3B, SMYD2, SNAP29, SNCB, SNRPB, SNX12, SNX14, SNX5, SOCS1, SOD2, SOD3, SORCS3, SORD, SOS1, SOX14, SOX2, SPATA2, SPATA4, SPDYA, SPEN, SPESP1, SPG21, SPHK1, SPOP, SPRY1, SPTBN1, SRC, SRF, SRFBP1, SRGAP1, SRM, SRP9, SRSF1, SRSF5, SRSF6, SSBP2, SSH1, SSR1, SSR4, SSTR1, ST6GAL1, ST6GALNAC3, ST7, STAG3, STARD13, STAT3, STAT5A, STC1, STEAP3, STIP1, STK31, STMN1, STRADA, STX1B, STYXL1, SV2B, SYNM, SYT15, TACR2, TAF1D, TAF3, TAF4B, TAL1, TATDN2, TBC1D14, TBC1D15, TBC1D20, TBC1D8B, TBKBP1, TBL1XR1, TCEA1, TCEANC, TDG, TDRD5, TEF, TELO2, TERT, TET2, TEX14, TF, TFAP4, TFDP3, TFEB, TFF3, TFPT, TFRC, TGFB3, THAP4, THG1L, TIAL1, TIAM1, TICAM1, TIGD2, TIMM10, TIMM23B, TIMP2, TK1, TLE1, TLE3, TLL1, TLN1, TLR2, TLR6, TMED9, TMEM106B, TMEM117, TMEM123, TMEM132E, TMEM171, TMEM176B, TMEM179, TMEM186, TMEM192, TMEM235, TMEM244, TMEM35A, TMEM40, TMEM41A, TMEM63B, TMTC1, TNNI3, TOP3A, TP53AIP1, TPBGL, TPD52L2, TPI1, TPM2, TPPP3, TPSD1, TRAPPC2L, TRAPPC5, TREH, TRIM3, TRIM32, TRIM33

Column: 41598_2025_85187_MOESM1_ESM.docx-2-Combined_human_HIF-1α_target_list_derived_from_TRANSFAC2_3_TTRUST4_MsigDB1_5_and_TF2DNA6_6
Genes (119): TRIM71, TRIP6, TRIT1, TRMT6, TRPC4AP, TRPM5, TRPM7, TSGA10IP, TSKU, TSPAN4, TSSK3, TTC3, TTC39C, TTLL7, TUBAL3, TUBB3, TUBB6, TUFT1, TWIST1, TWIST2, TWSG1, TXLNA, TXLNG, TYROBP, U2AF2, UBA1, UBA2, UBA3, UBA5, UBA6, UBA7, UBE2Z, UBR3, UBR4, UBXN10, UBXN11, UHRF1, ULK3, UMODL1, UNC13D, UNC5A, UPF2, UPP1, UQCC2, USF2, USP13, USP3, USP31, USP37, USP4, USP6NL, UTP18, UTS2R, VAPB, VASP, VEGFA, VEGFB, VHL, VIM, VPS16, VPS36, VPS53, VPS54, WAC, WASF3, WDR1, WDR12, WDR36, WEE1, WRNIP1, XPC, XPNPEP1, XPOT, XRN2, YBX1, YEATS2, YPEL1, ZBTB10, ZBTB14, ZBTB35, ZBTB37, ZBTB47, ZDBF2, ZFAND4, ZFAND5, ZFR, ZIC2, ZIM2, ZIM3, ZNF124, ZNF185, ZNF217, ZNF250, ZNF329, ZNF341, ZNF345, ZNF358, ZNF44, ZNF48, ZNF547, ZNF578, ZNF581, ZNF605, ZNF652, ZNF662, ZNF668, ZNF696, ZNF775, ZNF776, ZNF778, ZNF785, ZNF790, ZNF829, ZNF836, ZNF843, ZNF879, ZNHIT6, ZSCAN12, ZZZ3
